Paper: PMC12217110
Source: Rummagene, which extracts columns of genes from supplementary tables. Genes are given as human symbols even where the study used another organism, and not in the table's order.

Column: IRNF_47_2525471.nxml-Table_3-Gene
Genes (6): ERBB3 IKZF4 OR14J1 RAB5B RPS26 SUOX
